Paper: PMC10357887 (part 3 of 3)
Source: Rummagene, which extracts columns of genes from supplementary tables. Genes are given as human symbols even where the study used another organism, and not in the table's order.

Column: sj-xlsx-12-ini-10.1177_17534259231181029.xlsx-Sheet_1_-_marker_after_filter_u-Fibroblast_VE_IAV_vs_IAV_all_significant_genes
Caption: sj-xlsx-12-ini-10.1177_17534259231181029 - Supplemental material for Single cell RNA-sequencing of human precision-cut lung slices: A novel approach to study the effect of vaping and viral infection on lung health  Click here for additional data file
Genes (645): SRBD1, H1-4, PNPLA8, NFE2L1, EPHB2, HSPA5, RAB11FIP1, GRAP2, KDM3B, ZFYVE9, NR3C2, SLC4A10, RLIM, ADRA1D, MTRF1, CIST1, TCP11L1, ZEB1, OTUD7B, AEBP2, APOC1, IL12RB2, CCNT2, ZNF668, DGKE, ALG11, HLA-DMB, LRRC34, SAMD15, TIMM8B, CPXM1, MEDAG, ZNF638, CDC5L, PBX4, SGSM1, IWS1, NDE1, ABCC2, CLIC6, RPS10, CYREN, PKD1L1, HCK, CCSER1, NPAT, ARHGAP15, RPS28, KCNK1, MAL, COPA, GPR174, CCDC15, GLRX, ATM, PCDHGA12, FAM222A, KCNQ4, COL4A4, NHEJ1, HSPA4L, KPNA1, PRG4, STX19, SCUBE2, VAMP5, CFAP44, MIDEAS, CD151, ATG13, TFEC, TOX3, EMB, MCF2, PTPN7, PLCB1, VAV3, FKBP15, RIPOR2, FANCI, RNF32, CXCL5, ABCB1, WDR48, AQP9, TAGLN, PHF10, OLA1, RRP12, NLRP3, S100A4, PRELP, CDC42SE2, HTR2B, MXRA8, GOLGB1, WNK1, DLEU7, TTC23L, MT1H, PAH, PHLPP1, IL31RA, CCL8, TLL2, DNHD1, USP12, CEP83, KYNU, CARD11, FER, TCF21, OR9Q1, DAPP1, TENM3, SACS, EYA4, KLRD1, CSGALNACT1, TSNARE1, OR2I1, COX7A1, WIPF1, DOCK3, ACOT13, SUCO, STX5, KPNA4, FGF13, FBXO10, ZNF75D, CHI3L2, ANKRD11, GAB3, TMF1, RCOR1, YES1, PLAAT4, ZNF225, MT1M, PDSS1, PRDM1, RPRD2, ROR1, NCAPG2, RPS29, ZNF546, CXCL10, UQCR11, ASCC3, GJD3, GOSR2, LCA5, PMM2, NTSR1, CTSF, ACTG1, KCNIP4, SIRPB1, SMDT1, NTN4, VASN, SENP5, NRG1, DSP, CORO2A, NAGLU, CDRT4, ZNF800, QPCTL, TBC1D9, SLC40A1, SP140, SOS2, TTN, CCDC190, SND1, SRCAP, CRY1, NRXN3, BORA, G3BP2, AQP1, CH25H, SLC38A1, PABPC4, MAP3K4, SLC16A10, PCNX2, NLN, ST18, UBN2, SLK, BRWD3, TRPV3, TDRD3, PET100, MYO5A, SGCA, DEPP1, SOCS1, IFI27, RARRES1, DDX10, MAP2K4, IL33, CD14, LONRF3, MATN2, TRIM23, TAS1R1, SOS1, CFAP161, CSGALNACT2, ARID2, IVNS1ABP, LYSMD3, ALDH8A1, GFPT2, GARIN4, ANKRD28, DCTN3, SETD1A, ADAMTS8, TCP11L2, RAB5A, SMIM10, NRIP1, ST6GAL1, MT1E, CYTH3, MTFR2, TVP23C, CORIN, TSR1, AHCTF1, FAAH2, LY6E, GZMK, ZDBF2, PGLS, PCDHGC3, KIF21A, PPP2R3A, ZBTB46, MIA, SPTY2D1, TGM2, ATP5MJ, GXYLT1, GPC5, NGEF, TEX10, FANCD2OS, CST3, ARFGEF1, CCDC9, RASD2, SOBP, SRP54, ZNF696, PHF3, ERBIN, ZC3H12D, PAK1, KIAA0753, EZH2, KLHDC8B, RBM33, SKAP1, PAXBP1, RASGRP1, SAA1, RAD54L, GPM6A, ZNF345, UBL3, GLCCI1, MTCP1, RHOH, ERFL, MIS18BP1, GPCPD1, BCL2L14, TMEM263, DIO2, CEP250, CCT6B, MRGPRF, MAP4K5, PBX3, B3GALT2, ADH4, TMPRSS12, PITPNC1, PRMT3, RNF125, EFL1, ANKRD9, TMSB10, RABGEF1, OSBP2, SMOX, GJB7, NOP14, FAR2, LEKR1, NLK, RNF157, REDIC1, ADIRF, MARF1, RCAN3, CYP51A1, PFKFB4, LRRC71, MORC2, CD55, EFEMP2, CD96, PTGDS, TASOR2, CEP152, MSRB1, STON1, TPP2, TBC1D8, HECA, USP38, HSPB2, TGFB1, PRP4K, NUCLEOLIN, TNIP3, WDFY4, NPIPB13, ZNF146, TSPYL2, ELP4, CRYM, SLC25A26, MCTP1, ANKUB1, RAPGEF2, RAPGEF6, SOCS4, SNX9, H2BC18, DUSP23, SFRP2, ZNF432, GRHL2, CTSK, SLC9C1, S100A3, BNIPL, RSRC1, SRPRA, PPP2R2B, R3HDM1, TMEM164, PGGT1B, CCL7, PARP16, HES1, LAYN, HNRNPU, TNKS, DPF1, WDPCP, RALGPS2, CD2, JARID2, ATP9B, CHCHD10, RPL38, ZNF675, RNF144A, TMEM150B, NSD2, FBXO30, BMERB1, MTERF2, BRD1, ARG1, GAS2L3, ZNF782, CCDC146, TDRD12, SHBG, ELK3, CD247, CYTIP, SIMC1, SMARCA5, XYLT1, HDLBP, IQCN, H1-3, CLVS1, SFXN5, EFCAB13, ZNF708, APOE, CD3E, RTKN2, GARIN5B, SHOC1, UBE3D, PDE8A, CDK8, KIF13B, SPOCK1, EMILIN1, KLF2, EXPH5, GRK3, FANCM, AGPAT4, KLF6, FASTKD1, NKX3-1, GDF15, PRKCG, SMPD1, ZCCHC7, CCR1, CENPX, GADL1, UHRF2, SLC45A4, MAOB, RPS21, MSR1, KLHL13, CRHR2, RAI14, IQGAP2, NIN, CCDC102B, CEP44, IL7R, MCM9, SPAG9, RRAD, PRPF38B, AGTRAP, QSER1, ATXN7L3B, USP3, TLCD2, EIF4G1, TMEM254, CISD1, TBXAS1, RPL39, TSLIG3B, GPRIN3, NAA35, NELL2, CHI3L1, SLC8A2, CCN1, TESPA1, SLMAP, CXCL12, INHBA, FZD10, CCN2, ZNF695, SYNE2, HINT2, SLC49A3, LEF1, SIDT1, RNF168, ALCAM, SIPA1L1, IFIT1, CNTRL, BZW2, HSPH1, SMCHD1, CLDN23, CCDC144A, DOCK2, PTPRC, LGALS3BP, SCML4, MGAM, TMEM176B, MEI1, RFX3, BMAL1, CERK, ATP13A4, TDRP, SERPINE2, ZNF841, ANKH, GADD45A, FANK1, NEXMIF, DIAPH3, MOB1B, PTX3, PDE3B, WNT9A, PRKCQ, TGFB2, RTKN, PNPLA1, CDYL, HIGD1C, PIK3R5, LDLRAD4, ZNF460, GPR183, BANP, LLGL1, IKZF1, FUOM, ITGB3, IFT172, TEKT1, UBR2, PPP2R5C, ENTPD7, CAMK4, ABTB3, ISLR, CREB5, DNAJA4, H2BC15, MYO5B, WNT5B, COX6C, IFI6, TEX26, NDUFB1, TP53TG5, GABRR2, PYGM, IGF1, CCL2, C17orf100, ADH1B, MGAT4A, CCDC88C, TRPC1, NECAB1, ZNF292, KCNH7, FGD4, TAF4B, MPP3, EML1, OXSR1, SCD5, GOLGA3, LRRC8C, ARHGAP5, GABBR2, ZNF785, SPINT2, DOCK8, TICAM2, CENPL, BLZF1, MIPOL1, SLC36A4, IL36B, P2RY8, CCL13, SIX4, CARD16, RARRES2, CYB5A, S100A6, ZBTB37, CLEC2D, COL17A1, CPLX1, PGM3, RBM44, BLTP3B, CPLX4, BAZ1B, SLC1A4, OSBP, UBAP1, NDN, HOOK3, TET2, ATP5MG, HSD11B1, MAPK3, KRT23, ZNF215, MCU, PLCL2, COX5B, ZNF354B, COP1, CYP24A1, MAPK8, TLR1, XKR6, INPP5D, ARRDC3, SAMSN1, WWC2, HLA-DMA, SCARA5, ATP5MK, ZNF143, SNX32, RPGR, KCNMA1, CACNG3, NTPCR, ATP11B, PCDH12, ADAM22, KCNK3, OGT, ZNF519, TMEM135, COG6, ZNF407, GNL2, PTPN4, WHRN, SETD2, H2AJ, CAMK1D, EPB41L4A, SUPT5H, SPRY1, LUM, AMELX, CCDC136, TRRAP, THEMIS, ANK3

Column: sj-xlsx-12-ini-10.1177_17534259231181029.xlsx-Sheet_1_-_marker_after_filter_u-Unnamed_1
Genes (644): KPNA4, TGFB1, ZNF460, EFCAB13, WHRN, SRCAP, CHI3L2, ANKUB1, BLTP3B, IVNS1ABP, IQCN, HECA, SLC25A26, CCL7, NLN, SETD2, ZNF345, CSGALNACT2, CXCL10, PPP2R2B, ZNF800, ZNF695, NSD2, TGM2, LUM, FASTKD1, KPNA1, PRKCQ, ENTPD7, PBX4, GPRIN3, MTERF2, HES1, TSPYL2, CTSF, COG6, PET100, FKBP15, PLCB1, ZNF225, SETD1A, CCN1, SUCO, CFAP161, ACTG1, CPLX1, EPB41L4A, IFIT1, MT1H, SMCHD1, FGF13, DDX10, GRHL2, RABGEF1, RAPGEF6, MCU, TMF1, CD14, BRD1, ARFGEF1, KIF13B, QSER1, RCAN3, CXCL12, NOP14, KIAA0753, MT-ATP8, CDC5L, NTPCR, PLCL2, UHRF2, SERPINE2, PABPC4, SP140, LRRC71, CCNT2, HOOK3, MIA, DGKE, ABCC2, KCNK1, ADRA1D, RIPOR2, NDN, ARID2, GPR174, MSRB1, SLC40A1, MT1E, GFPT2, TET2, SPOCK1, WNT5B, RSRC1, NAGLU, SMOX, LAYN, CYP51A1, THEMIS, SUPT5H, USP12, RASD2, SHOC1, GRK3, MRGPRF, DAPP1, MCTP1, NECAB1, NKX3-1, BLZF1, TEX10, KRT23, TMSB10, JARID2, CYP24A1, CST3, RASGRP1, CH25H, STON1, CREB5, ZNF143, GXYLT1, G3BP2, ATP5MK, USP38, RHOH, SLC36A4, DSP, SAMSN1, MYO5A, C17orf100, TMEM150B, RBM33, ERBIN, NUCLEOLIN, ZNF708, SCML4, SND1, RAPGEF2, MEI1, DUSP23, ZBTB46, SIPA1L1, ZNF675, TAF4B, CLEC2D, PCDHGA12, PTPRC, IWS1, CD247, CLDN23, MTCP1, TEX26, CORO2A, FUOM, WDR48, WWC2, MPP3, GRAP2, SPAG9, TP53TG5, CYREN, NTSR1, CFAP44, CCDC9, CEP152, RAB5A, SMARCA5, GPCPD1, PITPNC1, TSLIG3B, MYO5B, TBXAS1, SIMC1, UBL3, INPP5D, ATP11B, COX7A1, DOCK2, CSGALNACT1, KCNMA1, RALGPS2, AGTRAP, BRWD3, NELL2, CDRT4, ROR1, PNPLA8, GPM6A, CCDC88C, FANCD2OS, SLMAP, DCTN3, ZNF146, TRIM23, KCNIP4, CCT6B, IL33, OXSR1, RPS29, ELK3, TBC1D8, PRELP, ZDBF2, SMDT1, NLK, PAK1, KCNQ4, RNF168, CRY1, ZNF215, EFEMP2, ZFYVE9, YES1, LGALS3BP, NAA35, MAOB, ALG11, PRP4K, KLHL13, AQP1, LRRC34, NIN, CCDC190, ZNF696, NPIPB13, HSD11B1, ITGB3, MT-ND6, ZCCHC7, MT1M, BZW2, FBXO30, IL36B, LRRC8C, TASOR2, TMEM176B, NFE2L1, SGSM1, S100A3, RPS28, RCOR1, ZNF546, SNX9, NRXN3, FZD10, H1-3, LEF1, GNL2, ZNF292, DOCK8, CYTIP, NPAT, SMIM10, SHBG, PDE3B, MIDEAS, HTR2B, CRHR2, SPTY2D1, CCSER1, MEDAG, GOLGB1, GDF15, PAH, PIK3R5, SLC45A4, NDUFB1, ZC3H12D, ADH1B, VAV3, RNF32, HINT2, SOCS1, TBC1D9, OR9Q1, FANK1, PARP16, TOX3, LEKR1, P2RY8, TAGLN, DIO2, MAP3K4, HCK, EFL1, DOCK3, IFT172, DLEU7, REDIC1, KDM3B, HNRNPU, EZH2, OGT, CACNG3, MAL, SOBP, ASCC3, NHEJ1, STX19, GARIN4, TICAM2, EMILIN1, CCDC136, RRP12, IGF1, RPL38, SLC9C1, CCR1, RNF144A, ERFL, AGPAT4, PPP2R3A, SACS, FER, CENPX, PGM3, GLRX, RFX3, ANKRD11, ZNF785, SNX32, TTN, TRPV3, CCDC146, CXCL5, RPRD2, CCDC102B, LYSMD3, KIF21A, KCNK3, CARD11, SFRP2, ATM, TSNARE1, ZNF75D, SRBD1, BNIPL, IL31RA, IKZF1, ARHGAP5, ZNF407, IL7R, MT-ND3, GABRR2, ANKRD28, EXPH5, TCP11L2, NLRP3, TNIP3, CCL2, LCA5, OTUD7B, ABTB3, RARRES2, TLCD2, TDRD12, CARD16, EIF4G1, MAP4K5, NRG1, TLL2, ALCAM, APOE, CD96, CNTRL, CPLX4, ZBTB37, NEXMIF, DEPP1, RTKN2, PCDHGC3, PRMT3, SAA1, PAXBP1, CEP44, SPRY1, BMERB1, SRP54, CD3E, RTKN, NCAPG2, PHF3, CORIN, H1-4, FAR2, PRG4, SCARA5, CEP250, SMPD1, ATXN7L3B, TRRAP, IL12RB2, RLIM, PBX3, KLHDC8B, ARG1, ATP5MG, PLAAT4, S100A4, CD151, IQGAP2, GAS2L3, ISLR, FANCM, PGLS, MAPK8, MXRA8, NDE1, S100A6, OSBP2, FANCI, RARRES1, CHCHD10, OLA1, SCD5, RBM44, XKR6, INHBA, AMELX, PCNX2, COX6C, MATN2, HSPB2, TVP23C, EML1, PRRC2B, SENP5, MSR1, COX5B, SFXN5, CAMK4, GABBR2, ARHGAP15, SIX4, SPINT2, H2BC15, SCUBE2, MAP2K4, ARRDC3, TEKT1, WDPCP, SLC4A10, GZMK, OR2I1, LLGL1, WNK1, MIPOL1, DNHD1, BMAL1, TMEM164, PHF10, ABCB1, SLC8A2, KYNU, RAI14, HSPA5, GADD45A, IFI6, ZEB1, ADIRF, HLA-DMB, RPS21, ZNF638, RPGR, TMEM254, ELP4, GADL1, TDRP, UQCR11, CCN2, SYNE2, NTN4, CYTH3, FGD4, KLRD1, MCM9, LDLRAD4, TMPRSS12, HIGD1C, TTC23L, TDRD3, TENM3, GLCCI1, OSBP, IFI27, ST18, SLC1A4, SLC49A3, CCDC15, RNF125, PCDH12, CD2, PTPN7, CISD1, B3GALT2, HSPH1, SIRPB1, PRDM1, ZNF841, RNF157, ZNF782, AEBP2, SRPRA, UBE3D, TMEM135, EPHB2, CHI3L1, PNPLA1, PMM2, WIPF1, ATP13A4, MOB1B, H2AJ, PDSS1, LONRF3, ANKRD9, TGFB2, PDE8A, XYLT1, CERK, UBN2, CLVS1, BANP, VASN, R3HDM1, GPC5, GOSR2, CD55, SLC16A10, UBR2, SGCA, MIS18BP1, ADAM22, ALDH8A1, GOLGA3, CYB5A, DIAPH3, SLC38A1, CCL8, SOCS4, CDC42SE2, MTRF1, TSR1, TCF21, COL4A4, ADAMTS8, ST6GAL1, STX5, LY6E, TRPC1, MAPK3, FAM222A, CCL13, TFEC, EMB, PKD1L1, CDYL, PRKCG, TAS1R1, CDK8, TIMM8B, FAAH2, MGAM, BORA, PFKFB4, DPF1, CENPL, MGAT4A, RAD54L, RPS10, ANK3, ZNF354B, EYA4, GAB3, AQP9, PYGM, H2BC18, ANKH, ADH4, UBAP1, RAB11FIP1, ZNF668, PPP2R5C, PGGT1B, BAZ1B, AHCTF1, KLF6, KCNH7, PRPF38B, ATP5MJ, ZNF519, GJB7, TESPA1, RPL39, ZNF432, CEP83, HDLBP, APOC1, MARF1, VAMP5, KLF2, ATG13, CPXM1, SLK, NGEF, MTFR2, TPP2, HSPA4L, SIDT1, CCDC144A, WNT9A, CTSK, BCL2L14, SKAP1, USP3, PTX3, PTPN4, GJD3, CRYM, ATP9B, SAMD15, PTGDS, TMEM263, CAMK1D, NR3C2, DNAJA4, TCP11L1, QPCTL, GARIN5B, PHLPP1, COL17A1, FBXO10, NRIP1, MORC2, GPR183, TLR1, ACOT13, RRAD, TNKS, CLIC6, HLA-DMA, WDFY4, COPA

Column: sj-xlsx-2-ini-10.1177_17534259231181029.xlsx-Sheet_1_-_marker_after_filter_u-AT1_cell_VE_vs_all_significant_genes; sj-xlsx-2-ini-10.1177_17534259231181029.xlsx-Sheet_1_-_marker_after_filter_u-Unnamed_1
Caption: sj-xlsx-2-ini-10.1177_17534259231181029 - Supplemental material for Single cell RNA-sequencing of human precision-cut lung slices: A novel approach to study the effect of vaping and viral infection on lung health  Click here for additional data file
Genes (92): SLPI, CFAP54, ADGB, XYLT1, KRT5, S100P, IGF1, CDHR3, CFAP299, KRT4, NPAS3, GIPR, STEAP4, DCDC1, MSMB, CFAP46, CACNB4, FTL, DNAH7, MARCHF10, STEAP1B, PDE2A, RP1, SMOX, TCIM, CCL2, LMNTD1, MUC21, SERPINE2, KRT17, GLRB, SCGB1A1, HYDIN, SERPINB4, SPOCK3, PPP1R16B, ADGRB3, CREB3L1, CXCL17, LDB2, SLC22A3, NCEH1, CFTR, FHAD1, ANKFN1, KLK5, ZNF425, S100A2, RORB, CACHD1, CADM2, CFAP47, ARMC3, EREG, TEKT1, MOK, SERPINI2, INHBA, ELMO1, STXBP6, SERPINB10, SPAG17, TTC29, ZNF385B, EFNA5, DNAH3, HS3ST2, ANK1, CLNK, KRT6A, SLITRK6, SERPINB3, HUNK, ALPP, TMEM178B, DNAH9, APOO, DNAH6, SLC16A10, TWIST2, AKAP12, PIK3C2G, MYO18B, SKAP1, DNAH5, AGBL4, CXCL5, TOGARAM2, C12orf75, NIBAN1, CACNG7, NR4A3
